Gene lists read by software from the paper's tables and supplementary files (Rummagene). Names were converted to human gene symbols, whatever the organism studied; row order is not kept.

Genes (197): TCIRG1 BAX ATP6V1H TIMM17A ATP5MF NDUFB5 NDUFB4 CYB5A SLC25A12 BDH2 ATP6V1F PDHX SUCLG1 COX8A ACAA2 POR HADHB NDUFC1 MRPL11 RHOT1 GOT2 IDH3G ACAT1 COX11 CASP7 AIFM1 HTRA2 NDUFAB1 NNT ATP5MC1 TOMM70 RETSAT UQCRC1 ISCU GLUD1 SLC25A4 ATP6V0E1 COX5A ACAA1 LDHA SLC25A6 TOMM22 MPC1 ATP5ME COX7B ATP1B1 MFN2 MRPS22 HCCS NDUFA6 COX4I1 ATP5MC2 NDUFS3 MTRR ALAS1 ATP5F1A PDP1 MGST3 ACO2 GPI MRPS12 UQCRB ATP5PO NDUFA3 CYCS HADHA LDHB ECH1 NDUFS2 PDK4 NDUFA8 TIMM9 UQCRFS1 GPX4 MDH1 ATP5F1D ATP5MC3 COX10 ATP5F1C MAOB NDUFB2 ATP6V1D ACADVL PHYH IDH3A SDHC FXN VDAC2 NDUFA2 NDUFB7 UQCRQ DLST ATP5MG VDAC3 ATP6V1G1 NDUFS4 NDUFB3 TIMM50 ATP6AP1 ACADM HSPA9 PDHA1 IDH3B PMPCA IMMT ATP6V1C1 ISCA1 COX7A2L COX6A1 UQCRH NDUFV2 NDUFS7 NDUFA1 GRPEL1 COX17 NDUFC2 SDHA SUPV3L1 COX7C IDH2 AFG3L2 ATP5F1B FH ABCB7 NDUFS8 ATP5F1E ATP5PF SDHB COX6B1 NDUFA5 ETFB MRPS15 SLC25A3 MRPS11 HSD17B10 NDUFS6 ATP5PD DECR1 TIMM8B COX6C IDH1 NDUFB8 SURF1 SUCLA2 VDAC1 DLAT SLC25A20 CPT1A MRPL15 ECI1 MRPL34 FDX1 NDUFB1 ATP6V0B CYB5R3 UQCR10 CS COX5B PRDX3 COX7A2 NDUFV1 UQCR11 ATP5PB SLC25A11 ACADSB NDUFS1 UQCRC2 OAT SDHD OPA1 MTX2 TIMM10 MRPS30 MRPL35 NQO2 ETFDH PDHB MTRF1 SLC25A5 TIMM13 PHB2 CYC1 NDUFB6 OXA1L BCKDHA COX15 OGDH ECHS1 ETFA ALDH6A1 ATP6V1E1 COXFA4 MDH2 NDUFA9 RHOT2 LRPPRC DLD
Column: 42255_2024_997_MOESM2_ESM.xlsx-Figure_1-Unnamed_13

Paper: PMC10963276
